Paper: PMC3287864
Source: Rummagene, which extracts columns of genes from supplementary tables. Genes are given as human symbols even where the study used another organism, and not in the table's order.

Column: 1753-6561-5-S9-S29.nxml--Gene
Caption: The WBC and SUP methods lead to similar conclusions (Figure 4). FLT**1**  Average P-values obtained with the three methods for the nine genes containing variants with an effect on phenotype Q1 over 200 replicatesARNTELAVL4FLT1FLT4HIF1AHIF3AKDRVEGFAVEGFC
Genes (9): ARNT, ELAVL4, FLT1, FLT4, HIF1A, HIF3A, KDR, VEGFA, VEGFC
